Gene lists read by software from the paper's tables and supplementary files (Rummagene). Names were converted to human gene symbols, whatever the organism studied; row order is not kept.

Genes (25): ATG5, ATG7, ATM, COL18A1, CTSL, CUL1, GABARAPL1, GABARAPL2, HGF, LAMP2, LGALS3, MMP2, NPM1, PTPN11, SERPINE1, SKP1, THBS1, TIMP1, TP53BP1, YES1, YWHAB, YWHAG, YWHAH, YWHAQ, YWHAZ
Column: nn4c05537.nxml-Table_2-pathway

Paper: PMC11394367
